Paper: PMC12681265 (part 1 of 6)
Gene lists read by software from the paper's tables and supplementary files (Rummagene). Names were converted to human gene symbols, whatever the organism studied; row order is not kept.

Column: additional_file_6_(seq_data)_ddaf160.xlsx-All_DEGs_Fig2B_C-Probe; additional_file_7_(study_overlap)_ddaf160.xlsx-RPE1_4Δ-Probe
Genes (2419): A4GALT, AACS, AADAT, AAK1, AAMP, AARS1, AASS, ABCA13, ABCA7, ABCC3, ABCG2, ABHD12, ABHD13, ABHD14A-ACY1, ABHD14B, ABHD2, ABHD4, ABHD8, ABLIM3, ABTB1, ACAA1, ACAP2, ACAP3, ACAT1, ACBD4, ACBD7, ACER3, ACO1, ACO2, ACOT11, ACOT2, ACP6, ACSF2, ACSL3, ACSS2, ACTG1, ACTL6A, ACTR1B, ACVR1, ACY1, ACYP1, ADAM12, ADAM19, ADAM23, ADAMTS1, ADAMTS12, ADAMTS6, ADAMTSL1, ADAMTSL3, ADARB1, ADCY9, ADGRA3, ADGRF4, ADGRL4, ADM, ADORA1, ADORA2B, ADPGK, AGAP9, AGBL5, AHCTF1, AHCY, AHCYL1, AHNAK, AIG1, AIRIM, AJUBA, AK1, AK4, AKAP1, AKAP11, AKAP12, AKAP13, AKAP8L, AKAP9, AKR1B10, AKR1C3, AKT1S1, ALAD, ALDH18A1, ALDH1B1, ALDH2, ALDH3B1, ALDH4A1, ALDOA, ALG10, ALG10B, ALMS1, ALPK2, AMMECR1L, AMOTL2, AMPD3, ANAPC16, ANAPC5, ANGPT1, ANGPTL4, ANKH, ANKRD10, ANKRD11, ANKRD34A, ANKRD50, ANKRD52, ANKRD9, ANLN, ANO10, ANP32E, ANTXR2, ANXA10, ANXA2, ANXA5, ANXA6, AOX1, AP1S2, AP2M1, AP2S1, AP3M2, APBB1, APCDD1L, APEH, APH1B, APLP2, APPBP2, APRT, ARAP1, ARAP2, AREL1, ARF3, ARF4, ARF5, ARFGAP2, ARFRP1, ARHGAP19, ARHGAP21, ARHGAP24, ARHGAP26, ARHGAP33, ARHGEF17, ARHGEF18, ARID5B, ARL2, ARL2BP, ARL6IP1, ARL6IP4, ARMC8, ARMC9, ARNT2, ARPC1B, ARPC5, ARPC5L, ARRB2, ARSB, ARSD, ARSK, AS3MT, ASAP1, ASCC1, ASCC3, ASH1L, ASL, ASNS, ASPH, ASPHD1, ASPHD2, ASPM, ASRGL1, ATAD3B, ATAD5, ATG12, ATG13, ATL2, ATL3, ATM, ATP10A, ATP13A2, ATP1B1, ATP1B3, ATP2A2, ATP2C1, ATP5F1A, ATP5MC2, ATP5MF, ATP5PO, ATP6V0A1, ATP6V0C, ATP6V0E2, ATP6V1B2, ATP6V1C1, ATP8B1, ATP9A, ATPAF1, ATR, ATXN10, ATXN7L3B, AUP1, AURKA, AURKB, AUTS2, AVPI1, AXL, AZIN1, B3GLCT, B3GNT7, B4GALNT1, B4GALT2, B4GALT4, B9D1, BABAM1, BABAM2, BAG2, BAK1, BANF1, BAZ1B, BBS2, BBS5, BCAM, BCAS3, BCHE, BCKDHA, BCKDHB, BCKDK, BCL2L1, BCL2L2, BCL3, BCOR, BDH2, BEX3, BHLHE41, BICD2, BIN1, BIRC2, BIRC5, BLCAP, BLM, BLMH, BLTP2, BLTP3B, BMAL1, BMF, BMP1, BMP2, BMP4, BMPER, BMPR1B, BNC2, BNIP3, BNIP3L, BOK, BORA, BPGM, BPNT2, BRCA1, BRCA2, BRIP1, BTBD2, BTD, BTF3, BTN2A1, BUB1, BUB1B, BUB3, BUD13, C11orf24, C11orf91, C12orf75, C18orf54, C1QTNF2, C1QTNF5, C1orf198, C21orf58, C22orf39, C2CD2, C4orf46, C5orf15, C5orf24, C5orf34, C9orf40, CA9, CAD, CADM1, CADM4, CALCOCO1, CALD1, CALHM2, CALM2, CALR, CALU, CAMK2G, CAMK4, CANT1, CAP2, CAPN1, CAPNS1, CAPRIN2, CAPS, CARNS1, CASK, CASP6, CASS4, CAT, CAV2, CBS, CCAR1, CCBE1, CCDC106, CCDC120, CCDC127, CCDC138, CCDC14, CCDC15, CCDC150, CCDC18, CCDC190, CCDC25, CCDC3, CCDC34, CCDC6, CCDC71L, CCDC77, CCDC82, CCDC85B, CCDC88A, CCN1, CCNA2, CCNB1, CCNB2, CCNDBP1, CCNF, CCNG1, CCNI, CCNY, CCP110, CCS, CCSAP, CD177, CD276, CD34, CD44, CD46, CD58, CD59, CD68, CD82, CDADC1, CDAN1, CDC20, CDC23, CDC25B, CDC25C, CDC27, CDC42BPA, CDC42EP3, CDC42EP4, CDC45, CDC50A, CDC7, CDCA2, CDCA3, CDCA4, CDCA5, CDCA8, CDH13, CDH2, CDH6, CDK1, CDK16, CDK18, CDK2, CDK2AP2, CDK5RAP2, CDK6, CDKN1B, CDKN2B, CDKN2C, CDKN2D, CDV3, CDYL2, CEBPG, CELSR2, CENPA, CENPE, CENPF, CENPH, CENPI, CENPK, CENPL, CENPN, CENPO, CENPP, CENPT, CENPU, CEP120, CEP128, CEP135, CEP152, CEP192, CEP290, CEP295, CEP350, CEP43, CEP44, CEP55, CEP57L1, CEP78, CEP85, CEP97, CERS4, CES2, CFAP298, CFDP1, CFL1, CGNL1, CGREF1, CHCHD5, CHEK1, CHEK2, CHIC2, CHMP2A, CHMP4B, CHRDL1, CHRNA5, CHST3, CHSY1, CHTF18, CHTOP, CHUK, CIART, CIB2, CIC, CIP2A, CIT, CITED2, CKAP2, CKAP2L, CKAP5, CKB, CKLF, CKLF-CMTM1, CKS1B, CKS2, CLDND1, CLIC4, CLIP1, CLIP3, CLK1, CLMP, CLTCL1, CMC2, CMIP, CMTM3, CMTR1, CNDP2, CNIH2, CNN1, CNN2, CNN3, CNOT6, CNTNAP3, CNTNAP3B, CNTRL, CNTROB, COASY, COBLL1, COL11A1, COL12A1, COL17A1, COL18A1, COL3A1, COL4A1, COL4A5, COL5A2, COL6A3, COL7A1, COL8A1, COL8A2, COLGALT1, COMMD2, COMMD7, COMMD9, COPE, COPS6, CORO1A, CORO1B, COTL1, COX4I1, COX5B, COX7C, CPA3, CPAP, CPE, CPM, CPNE7, CPOX, CPT1A, CPT1C, CRABP2, CREB3L2, CREBL2, CRIM1, CRIP2, CRLF1, CRTC1, CRY2, CRYAB, CRYZ, CSDC2, CSE1L, CSGALNACT2, CSRNP1, CSRNP2, CSRP1, CTDSP2, CTDSPL2, CTPS2, CTSD, CTSH, CTSL, CTTNBP2NL, CUEDC2, CUTC, CXADR, CXXC5, CYBRD1, CYFIP2, CYLD, CYP26B1, CYP2U1, CYREN, CYRIA, CYSTM1, CYTH2, DAAM2, DAPK2, DAPK3, DARS1, DAZAP2, DBF4B, DBI, DBNDD1, DBNL, DCAF16, DCAF6, DCAF8, DCBLD2, DCDC2, DCK, DCLRE1A, DCLRE1B, DCN, DCP2, DCTN1, DCTN2, DDAH1, DDIAS, DDIT3, DDIT4, DDX19B, DDX21, DDX39A, DDX3X, DDX41, DDX5, DDX55, DECR1, DEGS1, DENND1A, DENND2A, DENND2B, DENND2D, DENND3, DEPDC1, DEPDC1B, DGCR8, DHCR24, DHCR7, DHPS, DHRS9, DHX15, DHX29, DIAPH3, DIRAS1, DISP1, DLG1, DLGAP4, DLGAP5, DLX1, DMD, DMKN, DMPK, DMTN, DNA2, DNAJB2, DNAJB6, DNAJC1, DNAJC15, DNAJC24, DNAJC4, DNAJC6, DNAJC9, DNMBP, DNMT1, DNPEP, DNPH1, DOCK2, DOCK7, DOLPP1, DONSON, DPH1, DPH3, DPY19L3, DPY19L4, DRAM1, DSCC1, DSP, DST, DTNB, DUSP1, DUSP12, DUSP3, DUSP4, DUSP6, DVL1, DYRK2, DYSF, DZIP1, E2F1, E2F7, EAPP, EARS2, ECHS1, ECI2, ECT2, EDEM3, EDF1, EDNRA, EDRF1, EED, EEF1A1, EEF1AKMT2, EEF1G, EEF2, EEIG2, EFCAB14, EFEMP1, EFNB2, EGR1, EHBP1L1, EIF1AX, EIF3F, EIF3H, EIF3L, EIF4A3, EIF4B, EIF4H, EIF5, EIF5A2, ELF1, ELL2, ELOB, ELOVL2, ELP1, EME1, EMP2, ENC1, ENDOD1, ENO1, ENO2, ENPP2, EPB41, EPB41L1, EPHB1, EPN1, EPOR, EPS8, EPS8L2, ERAP1, ERBIN, ERCC3, ERCC6L, ERF, ERG28, ERI2, ERLEC1, ERLIN1, ERP29, ESM1, ESPL1, ESRRA, ETHE1, ETNK2, ETS2, ETV1, ETV4, ETV5, EVI2B, EXOC4, EXOSC10, EXOSC6, EXOSC8, EXT1, EXTL1, EXTL2, EXTL3, EZH2, F2R, FAAP100, FAAP20, FADS2, FADS3, FAH, FAHD2A, FAHD2B, FAM107A, FAM107B, FAM110A, FAM111A, FAM131A, FAM131B, FAM13B, FAM162A, FAM168B, FAM174C, FAM216A, FAM227A, FAM241B, FAM3C, FAM43A, FANCA, FANCB, FANCC, FANCD2, FANCI, FANCL, FANCM, FAR1, FAR2, FARSB, FAS, FBLN7, FBXL16, FBXL20, FBXO30, FBXO32, FBXO33, FBXO43, FBXO45, FBXW4, FBXW8, FCGRT, FCHSD2, FCMR, FDXR, FEM1C, FER, FERRY3, FEZ2, FGGY, FHDC1, FHIP1A, FHL1, FHL2, FHL3, FIG4, FIGNL1, FILIP1L, FIRRM, FKBP11, FKBP14, FKBP1A, FKBP1B, FKBP5, FKBP8, FKBP9, FKRP, FLOT2, FMN1, FMNL2, FN1, FN3K, FNDC3B, FNIP2, FOS, FOSB, FOSL2, FOXC2, FOXL1, FOXN3, FOXO3, FOXP2, FOXS1, FRMD4A, FRMD6, FTH1, FTL, FTSJ3, FUBP1, FUOM, FUT8, FYN, FZD2, FZD6, FZD8, FZR1, G0S2, G2E3, G6PC3, GABARAP, GABPB1, GABRB1, GADD45B, GAL3ST4, GALK1, GALM, GALNT16, GAMT, GANAB, GAPDH, GAREM2, GARRE1, GAS2L1, GAS2L3, GATB, GBE1, GBGT1, GBP1, GCAT, GCHFR, GCKR, GCLM, GCNT1, GDAP1, GDF11, GEMIN6, GEN1, GET3, GFOD2, GFRA1, GGCT, GHITM, GINM1, GINS1, GJC1, GLA, GLDC, GLMN, GLMP, GLUL, GMDS, GMNN, GMPR, GNAI2, GNB3, GNG12, GNG2, GNPDA1, GNPDA2, GNS, GOLIM4, GPAT3, GPAT4, GPC6, GPD1L, GPI, GPNMB, GPR161, GPR176, GPR3, GPRC5A, GPSM1, GPSM2, GPT2, GPX1, GPX4, GPX8, GRAMD2B, GRAMD4, GRHPR, GRINA, GRK5, GRN, GSDME, GSE1, GSN, GSR, GSTA4, GSTCD, GSTK1, GSTM2, GSTM4, GSTP1, GSTZ1, GTF2I, GTF2IRD1, GTPBP2, GTSE1, GYS1, H2AX, H2AZ1, H6PD, HABP4, HADHA, HADHB, HAS2, HAS3, HAT1, HAUS2, HAUS3, HAUS4, HAUS8, HCFC1R1, HDAC11, HDAC3, HDAC5, HDAC9, HDDC3, HDHD2, HDX, HEG1, HEMK2, HERC1, HERPUD1, HES1, HEXIM1, HIBADH, HIC2, HIF1A, HIGD2A, HIP1R, HIPK1, HJURP, HK1, HLTF, HMG20A, HMGB3, HMGCL, HMGXB3, HMMR, HNRNPAB, HNRNPC, HNRNPH3, HOGA1, HPCAL1, HPS1, HPSE, HRCT1, HRH1, HS1BP3, HS3ST1, HSBP1L1, HSD17B14, HSPA13, HSPA14, HSPA2, HSPA5, HSPB1, HSPB6, HSPB8, HSPH1, HTR1D, HTRA1, HTRA3, HUS1, HYAL2, HYCC1, ICAM1, ICMT, ID1, IDH3B, IDH3G, IDNK, IER2, IFI30, IFI35, IFI44L, IFITM10, IFITM2, IFITM3, IFNGR1, IFNLR1, IFRD1, IGF1R, IGF2BP2, IGF2R, IGFBP1, IGFBP3, IKBIP, IL11, IL17RC, IL1B, IL1RAP, IL1RN, IL4R, IL6ST, IMPA1, INAVA, INCENP, INPP4B, INPP5J, INPP5K, INPPL1, INSIG1, INTS8, IPO11, IQCB1, IQCC, IQGAP3, IRAK1BP1, IRF2, ISG15, ISM1, ITGA2, ITGA3, ITGA5, ITGA6, ITGA7, ITGAV, ITGB3BP, ITGB4, ITGB8, ITM2C, IVD, JADE2, JAG1, JAK1, JAK2, JDP2, JPH2, JPT1, JPT2, JRKL, JUNB, JUND, KALRN, KAT2B, KATNAL1, KATNBL1, KCNAB2, KCNC4, KCNIP3, KCNJ2, KCNK2, KCNK6, KCNQ5, KCTD1, KCTD10, KCTD20, KCTD4, KCTD9, KDM3A, KHDC4, KHK, KIAA0319L, KIAA0586, KIAA0753, KIAA1191, KIAA1549, KIAA1549L, KIF11, KIF14, KIF18A, KIF18B, KIF1C, KIF20A, KIF20B, KIF22, KIF23, KIF24, KIF2C, KIF3C, KIF4A, KIF4B, KIF5B, KIF6, KIRREL1, KITLG, KLC4, KLHL13, KLHL2, KLHL42, KMT2A, KMT2E, KMT5A, KNL1, KNOP1, KNSTRN, KNTC1, KPNA2, KREMEN1, KREMEN2, KRI1, KRR1, KRT15, KRT18, KRT7, KRT80, KRT86, KYAT3, LACTB, LAMA4, LAMB1, LAMB3, LAMC1, LAMC2, LANCL2, LARP1, LASP1, LATS1, LBH, LDB3, LEMD2, LEMD3, LFNG, LGALS1, LGALS3, LGALS3BP, LGALS8, LGMN, LHFPL2, LHFPL6, LHX2, LIF, LIFR, LIMCH1, LIMD2, LIMK1, LIMK2, LIN54, LIN9, LIPG, LITAF, LMBRD2, LMLN, LMNB1, LMNB2, LMO7, LMOD1, LMTK2, LMTK3, LNPK, LOC102724023, LOC102724428, LOC112694756, LOC122539214, LONP1, LOX, LOXL1, LOXL4, LPCAT3, LPIN1, LPXN, LRATD2, LRFN1, LRP12, LRP4, LRP8, LRR1, LRRC2, LRRC42, LRRC45, LRRC58, LRRC8C, LRRFIP2, LRRIQ1, LRWD1, LSG1, LSM11, LTA4H, LTBP1, LTBP2, LTO1, LYAR, LYPD1, LYRM7, LZTS1, LZTS2, MAD2L1, MAF1, MAFG, MAGED1, MAGI1, MANEAL, MANF, MAP1LC3B, MAP2, MAP2K3, MAP3K5, MAP3K6, MAP4K2, MAP4K4, MAPK13, MAPK3, MAPKAPK3, MARCHF7, MARCHF8, MARK4, MASTL, MAT2A, MATN2, MATN3, MAZ, MBD4, MBNL2, MBP, MCAM, MCCC2, MCL1, MCM10, MCM8, MCUB, MDFIC, MDGA1, MDGA2, MDH1, MDH2, ME3, MECOM, MECR, MED14, MED16, MEF2A, MEF2D, MEGF8, MEGF9, MEIS1, MELK, METRN, METTL3, METTL4, MEX3A, MFAP3, MFRP, MFSD11, MFSD6, MGAT2, MGAT5B, MGME1, MGST3, MIA3, MICOS10-NBL1, MID1, MID1IP1, MIDN, MIER1, MIIP, MIS12, MIS18BP1, MITF, MKI67, MKNK2, MLEC, MLLT11, MMAB, MMD, MMP14, MMP15, MMP16, MMP2, MMP24OS, MMS22L, MND1, MNS1, MNT, MOB1B, MOCS1, MOK, MOSPD3, MOV10, MPG, MPHOSPH9, MPI, MPP2, MPZL1, MRE11, MRPL28, MRPS24, MRTFA, MSANTD2, MSC, MSL3B, MSMO1, MSRB3, MT1E, MT1M, MT1X, MT2A, MTA3, MTCL2, MTERF2, MTFR2, MTHFD2, MTMR1, MTMR11, MTMR14, MTMR4, MTMR6, MTSS1, MTX3, MVB12A, MVP, MXD3, MXD4, MXI1, MXRA7, MXRA8, MYBL2, MYD88, MYEF2, MYL6B, MYLK, MYLK2, MYO18A, MYO1C, MYO1E, MYO5B, MYO5C, MYO9A, MYOF, MYORG, MYPN, MZT1, NAAA, NAB2, NACAD, NACC2, NADSYN1, NAE1, NAGK, NAGPA, NANS, NAP1L1, NAP1L5, NAPA, NARF, NASP, NAT14, NAV1, NAV3, NAXE, NBEAL1, NBL1, NBPF8, NBR1, NCAPD2, NCAPD3, NCAPG, NCAPG2, NCAPH, NCAPH2, NCDN, NCEH1, NCF2, NCKAP1, NCKAP5L, NCKIPSD, NCLN, NCOA7, NDC1, NDC80, NDFIP2, NDRG1, NDST1, NDST3, NDUFA11, NDUFAF3, NDUFB8, NDUFS7, NECTIN1, NECTIN3, NEDD9, NEIL3, NEK1, NEK2, NEK6, NEK9, NEMP1, NEMP2, NETO2, NEU3, NFASC, NFATC2, NFATC3, NFE2L1, NFIA, NFKB1, NFKBIA, NFKBIE, NFKBIZ, NHERF1, NIF3L1, NINJ1, NIPSNAP1, NLRP1, NMNAT2, NMNAT3, NMU, NNMT, NNT, NOAZFP, NOL11, NOP53, NOTCH1, NOTCH2, NOX4, NPC2, NPEPL1, NPEPPS, NPHP3, NPR3, NPRL3, NPTN, NPTX1, NR1D2, NR3C2, NRF1, NRIP3, NRP1, NSUN2, NSUN6, NT5C3A, NT5DC3, NTPCR, NUAK2, NUCKS1, NUDT14, NUDT18, NUDT22, NUF2, NUP107, NUP155, NUP188, NUP205, NUP210, NUP35, NUP43, NUP50, NUP85, NUPR1, NUSAP1, NXF3, OAZ1, OAZ2, OBSL1, ODF2, ODR4, OFD1, OGFRL1, OIP5, OPHN1, OPTN, ORAI3, ORC6, OSBPL6, OSGEPL1, OSGIN1, OSMR, OSTC, OSTM1, OTUD5, OTULIN, OVCA2, OXA1L, OXSR1, OXTR, P2RX4, P3H1, P3H4, PABPC1, PABPN1, PACC1, PAIP2, PALD1, PALLD, PAOX, PAPPA, PAQR5, PARD3B, PARD6A, PARD6B, PARP2, PARP9, PARPBP, PARVA, PARVB, PATJ, PAWR, PBK, PC, PCBD1, PCBD2, PCBP4, PCCA, PCCB, PCDH10, PCDH7, PCDH9, PCDHA1, PCDHA10, PCDHA11, PCDHA12, PCDHA13, PCDHA2, PCDHA3, PCDHA4, PCDHA5, PCDHA6, PCDHA7, PCDHA8, PCDHA9, PCDHAC1, PCDHAC2, PCDHB2, PCED1B, PCF11, PCGF3, PCGF5, PCGF6, PCLAF, PCM1, PCNA, PCNT, PCOLCE2, PCYT2, PDCD5, PDE1C, PDE3A, PDE5A, PDGFB, PDGFC, PDGFRB, PDHB, PDK1, PDK2, PDLIM1, PDLIM2, PDLIM7, PDSS1, PDZD7, PEBP1, PEF1, PEG10, PEPD, PER2, PER3, PEX6, PFDN5, PFKFB3, PFKL, PGAM1, PGAP1, PGD, PGK1, PGLS, PGM3, PGM5, PGRMC2, PHACTR2, PHB2, PHF19, PHF7, PHGDH, PHLDA1, PHLDB1, PHPT1, PHTF2, PI4K2A, PIF1, PIGL, PIK3C3, PIK3CD, PIMREG, PINK1, PIP5K1A, PKD1, PKIA, PKIG, PKM, PKMYT1, PKN1, PKP2, PLA2G4A, PLAAT3, PLAAT4, PLAT, PLAUR, PLBD2, PLCD1, PLCD3, PLCE1, PLCH1, PLCXD2, PLEKHA2, PLEKHA4, PLEKHA7, PLEKHB2, PLEKHG4B, PLEKHM2, PLK1, PLK2, PLK4, PLOD1, PLOD3, PLPP4, PLXNA1, PLXNA2, PLXNA4, PM20D2, PMEPA1, PML, PMP22, PNISR, PNKD, PNMA1, PNPLA2, PNPLA3, PNPO, POC1A, POC5, POFUT1, POGLUT1, POGLUT2, POGLUT3, POLA1, POLD3, POLD4, POLE, POLH, POLQ, POLR2B, POLR2D, POLR2E, POLR2L, POSTN, PPARA, PPARD, PPCS, PPDPF, PPFIA4, PPIC, PPIL3, PPIP5K2, PPM1H, PPP1CA, PPP1R13L, PPP1R21, PPP1R3C, PPP1R7, PPP2CB, PPP2R5C, PPP5C, PPP6R3, PRAF2, PRC1, PRDM8, PRDX2, PRDX5, PRELID2, PRIM1, PRIMPOL, PRKAR1B, PRKD3, PRNP, PROM2, PROS1, PRPF3, PRPF6, PRPS1, PRPSAP1, PRR11, PRR13, PRR36, PRR5, PRRG4, PRRT3, PRRX1, PRSS53, PRXL2A, PSD, PSG4, PSMC3IP, PSMD14, PSME4, PTBP3, PTCH1, PTGFR, PTGS2, PTHLH, PTK2B, PTOV1, PTP4A1, PTPDC1, PTPN1, PTPN18, PTPN22, PTPRB, PTPRG, PTX3, PUM2, PWWP3A, PXDC1, PXDN, PXYLP1, PYGL, PYROXD2, QARS1, QDPR, QKI, QPRT, QRSL1, QSER1, QSOX2, QTRT2, RAB10, RAB11FIP1, RAB13, RAB1B, RAB23, RAB26, RAB27B, RAB30, RAB34, RAB38, RAB3IP, RAB5B, RAB8A, RAB8B, RAB9A, RACGAP1, RACK1, RAD1, RAD21, RAD51AP1, RAD51C, RAD54B, RAD54L, RALGAPA1, RALGAPB, RANBP17, RANBP6, RAP1GAP2, RAP1GDS1, RARA, RASAL2, RASD2, RASSF1, RBBP6, RBBP7, RBBP8, RBL1, RBM12B, RBM14-RBM4, RBM4, RBM8A, RBMX, RCAN1, RCC1, RCN2, RDH10, RDH5, RECK, RECQL, REEP2, REEP4, RELN, REPS2, RESF1, RFC3, RFC4, RFNG, RFWD3, RFXANK, RGS12, RGS17, RGS2, RGS3, RGS5, RGS9, RHBDD2, RHEB, RHNO1, RHOD, RHOF, RHOQ, RIMOC1, RITA1, RMDN3, RMI1, RNASEK, RNF10, RNF144B, RNF185, RNF208, RNF38, RNF41, RNPEP, RNPEPL1, ROBO1, RPA2, RPAP2, RPL10, RPL10A, RPL11, RPL12, RPL13, RPL13A, RPL14, RPL15, RPL18, RPL18A, RPL19, RPL22, RPL23, RPL23A, RPL27, RPL27A, RPL28, RPL29, RPL3, RPL30, RPL31, RPL32, RPL37, RPL4, RPL5, RPL8, RPLP0, RPLP2, RPP30, RPS11, RPS14, RPS16, RPS19, RPS2, RPS23, RPS27, RPS27L, RPS3, RPS3A, RPS4X, RPS6, RPS6KA2, RPSA, RPSA2, RRAGA, RRAS, RRM1, RRM2, RTF2, RTL8A, RTL8C, RTN2, RTN3, RTTN, RUFY2, RUMY1, RUSC2, RUSF1, S100A10, S1PR3, SAC3D1, SACK1D, SACS, SALL2, SAMD10, SAMD15, SAMD9L, SANBR, SAPCD2, SASS6, SAT1, SAXO6, SBK1, SBSN, SCAMP2, SCAND1, SCARB1, SCD, SCLT1, SCML1, SCML2, SCN5A, SCRN1, SDC4, SEC14L1, SEC14L2, SEC22C, SECTM1, SELENON, SELENOS, SEMA3A, SEMA3B, SEMA3F, SEMA4G, SENP5, SEPTIN4, SEPTIN6, SEPTIN9, SERINC2, SERINC5, SERPINB2, SERPINH1, SERTAD1, SESTD1, SETD2, SETX, SFR1, SFRP1, SFXN2, SGCE, SGO1, SGO2, SH2B3, SH2D4A, SH3BP4, SH3BP5, SH3PXD2B, SH3RF3, SHANK2, SHCBP1, SHFL, SHISA4, SHKBP1, SHMT2, SHOX2, SHPRH, SIDT2, SIRPA, SIX3, SKA3, SKAP2, SKIC8, SLC16A14, SLC16A3, SLC16A4, SLC16A7, SLC19A1, SLC1A5, SLC20A2, SLC22A23, SLC25A1, SLC25A15, SLC25A23, SLC25A3, SLC25A30, SLC25A53, SLC26A2, SLC27A1, SLC29A2, SLC29A4, SLC2A1, SLC2A3, SLC33A2, SLC35F3, SLC35H1, SLC36A1, SLC37A2, SLC37A3, SLC38A2, SLC39A6, SLC41A2, SLC48A1, SLC4A3, SLC4A4, SLC4A7, SLC71A2, SLC7A11, SLC7A5, SLC7A6, SLC7A8, SLC9A3, SLC9D1, SLCO1C1, SLCO3A1, SLF2, SLIT2, SLK, SLTM, SMAGP, SMC1A, SMC2, SMC3, SMC4, SMCHD1, SMG1, SMG8, SMIM12, SMIM13, SMIM3, SNCG, SND1, SNRPC, SNTB1, SNTB2, SNX1, SNX18, SNX2, SNX33, SOAT1, SOCS4, SOD2, SORBS2, SORD, SORT1, SOX9, SPAG4, SPAG5, SPAG9, SPARC, SPART, SPATA20, SPATS2L, SPC24, SPDL1, SPECC1, SPG21, SPIN4, SPINT1, SPINT2, SPMIP4, SPNS2, SPOCK3, SPP1, SPPL2A, SPRED1, SPRYD3, SPSB1, SQLE, SRC, SREBF1, SREBF2, SRF, SRGAP2, SRGN, SRP14, SRSF3, SRSF4, SRSF5, SRXN1, SS18, SS18L1, SSH1, SSH3, ST13, ST6GAL2, ST6GALNAC2, ST6GALNAC6, ST8SIA6, STAC, STAG1, STAMBPL1, STAP2, STARD10, STARD4, STAT6, STC2, STEAP3, STIL, STIM2, STK17B, STK38L, STK40, STMN1, STRN4, STX1A, STX1B, STX2, STYXL1, SUCLG2, SUGP2, SULT1B1, SUMO1, SUN1, SUN3, SUPT4H1, SUSD1, SVIL, SYAP1, SYDE2, SYNE2, SYNGR2, SYNGR3, SYNJ2, SYNPO, SYT11, SYT12, TACC3, TAF10, TAGLN2, TASOR2, TATDN2, TBC1D22A, TBC1D23, TBC1D31, TBCK, TBL1X, TBL1XR1, TBX20, TCF7, TDG, TEAD3, TECPR1, TEDC1, TENT4A, TET3, TEX30, TFCP2, TFE3, TFPI, TFPI2, TFRC, TGFB2, TGFBR2, TGOLN2, THAP10, THRA, THRB, THSD4, THY1, TICAM1, TICRR, TIGD1, TIGD7, TIMELESS, TIMM10, TIMM21, TIMP2, TIPE1, TIPIN, TKT, TLCD4, TLE4, TLR3, TLR4, TM7SF2, TMEM120A, TMEM123, TMEM130, TMEM135, TMEM138, TMEM14B, TMEM150A, TMEM158, TMEM165, TMEM168, TMEM170B, TMEM181, TMEM185B, TMEM198, TMEM200A, TMEM219, TMEM25, TMEM255B, TMEM259, TMEM38B, TMEM51, TMEM54, TMEM59L, TMEM63B, TMEM87A, TMEM94, TMEM97, TMPO, TMSB10, TMSB4X, TMT1B, TMTC3, TMX1, TMX4, TNC, TNFAIP1, TNFAIP2, TNFRSF10B, TNFRSF10D, TNFRSF11A, TNFRSF19, TNFRSF1B, TNFRSF21, TNFSF12-TNFSF13, TNFSF13, TNFSF9, TNIP1, TNNT1, TNPO2, TNS1, TNS2, TNS3, TOLLIP, TOM1, TOM1L1, TOMM34, TOMM5, TOP2A, TOPBP1, TOR1AIP1, TOR1B, TOR4A, TP53, TP53INP2, TPCN1, TPD52, TPD52L1, TPGS2, TPI1, TPM1, TPMT, TPP1, TPR, TPRG1L, TPRKB, TPST2, TPT1, TPX2, TRA2A, TRABD2A, TRAF2, TRAF5, TRAIP, TRAM1, TRAM2, TRANK1, TRAPPC1, TRAPPC5, TRAPPC9, TRIB2, TRIM21, TRIM7, TRIM8, TRIP13, TRMT112, TRMT13, TRMT61A, TROAP, TRPC4AP, TRPT1, TRUB2, TSC22D1, TSC22D2, TSHZ1, TSPAN10, TSPAN13, TSPAN15, TSPAN3, TSPYL1, TST, TTC14, TTC17, TTF2, TTK, TTL, TTLL4, TTPAL, TTYH2, TTYH3, TUBA1A, TUBA1C, TUBD1, TUBG1, TUBGCP3, TUFT1, TUG1, TUSC3, TXLNG, TXN2, TYK2, TYMS, U2SURP, UBA2, UBA52, UBA6, UBA7, UBALD1, UBE2A, UBE2C, UBE2E3, UBE2J1, UBE2S, UBE2T, UBE3B, UBE3C, UBE4B, UBR4, UBTD1, UBXN1, UBXN6, UCHL1, UCP2, UGCG, UGGT2, UHRF2, ULBP2, ULK1, UMPS, UNKL, UQCC1, UQCC2, URGCP-MRPS24, UROD, UROS, USO1, USP12, USP13, USP16, USP2, USP20, USP33, USP4, USP53, USP9X, UTRN, UXS1, VAC14, VAMP5, VANGL1, VANGL2, VAT1, VCAN, VCPKMT, VDR, VEGFB, VGLL3, VIT, VMA21, VPS37A, VPS39, VPS41, VPS51, VRK2, VSIR, VSTM2L, VTI1B, WARS1, WASHC2A, WASHC3, WBP1, WBP2, WDHD1, WDR1, WDR26, WDR45, WDR53, WDR62, WDR75, WDTC1, WFS1, WIPF1, WIPI1, WIPI2, WNK4, WNT5A, WNT5B, WSB1, WWC1, WWC2, WWP2, WWTR1, XBP1, XPO1, XPO7, XRCC2, XRCC4, XRCC6, XXYLT1, YARS1, YIPF3, YPEL3, YWHAB, YWHAH, YWHAZ, ZBED5, ZBTB26, ZBTB33, ZBTB40, ZBTB44, ZC2HC1A, ZC3H12A, ZC3H7B, ZDHHC14, ZDHHC4, ZDHHC6, ZDHHC7, ZER1, ZFC3H1, ZFHX2, ZFP36, ZFP36L2, ZFP62, ZFP90, ZFPL1, ZFTA, ZFX, ZFYVE27, ZFYVE28, ZFYVE9, ZGRF1, ZMAT2, ZMIZ1, ZMYM1, ZMYM2, ZNF121, ZNF142, ZNF175, ZNF302, ZNF318, ZNF385A, ZNF385D, ZNF395, ZNF431, ZNF469, ZNF500, ZNF532, ZNF562, ZNF580, ZNF587B, ZNF664, ZNF783, ZNF789, ZNF83, ZNRF1, ZPLD1, ZWILCH, ZWINT

Column: additional_file_6_(seq_data)_ddaf160.xlsx-RPKM_X_known_XCI_status_Fig2D-Gene
Genes (337): ABCB7, ABCD1, ACOT9, ACSL4, AIFM1, ALG13, AMER1, AMMECR1, AMOT, ANOS1, AP1S2, APEX2, APLN, APOO, APOOL, ARAF, ARHGAP6, ARHGEF6, ARHGEF9, ARMCX1, ARMCX2, ARMCX3, ARMCX5, ARMCX5-GPRASP2, ARMCX6, ARSD, ARSL, ATG4A, ATP11C, ATP6AP1, ATP6AP2, ATP7A, ATRX, BCAP31, BCOR, BCORL1, BEX1, BEX2, BEX4, BGN, BRCC3, BRWD3, CA5B, CASK, CCDC120, CCDC22, CD99L2, CDK16, CDKL5, CENPI, CETN2, CHIC1, CHRDL1, CHST7, CLCN4, CLCN5, CNKSR2, COL4A5, COL4A6, COX7B, CSTF2, CTPS2, CUL4B, CXorf38, DDX3X, DKC1, DLG3, DMD, DNASE1L1, DOCK11, DRP2, DUSP9, DYNLT3, EBP, EFNB1, EIF1AX, EIF2S3, ELF4, ELK1, EMD, ENOX2, ERCC6L, F8, FAM120C, FAM199X, FAM3A, FAM50A, FANCB, FGD1, FHL1, FLNA, FMR1, FOXO4, FTSJ1, FUNDC1, FUNDC2, G6PD, GAB3, GDI1, GEMIN8, GK, GLA, GLUD2, GNL3L, GPKOW, GPR143, GPR173, GPRASP2, GPRASP3, GRIPAP1, GSPT2, HAUS7, HCCS, HCFC1, HDAC6, HDAC8, HDX, HMGB3, HNRNPH2, HPRT1, HSD17B10, HTATSF1, HUWE1, IDH3G, IDS, IGBP1, IKBKG, IL13RA1, IQSEC2, IRAK1, KCND1, KDM5C, KDM6A, KIF4A, KLHL13, KLHL15, LAGE3, LAMP2, LAS1L, LDOC1, LONRF3, MAGED1, MAGED2, MAGEH1, MAGIX, MAGT1, MAMLD1, MAP7D3, MBTPS2, MECP2, MED12, MED14, MID1, MID1IP1, MID2, MMGT1, MORC4, MORF4L2, MOSPD1, MOSPD2, MPP1, MSN, MTCP1, MTM1, MTMR1, NAA10, NDUFA1, NDUFB11, NHS, NKAP, NKRF, NONO, NRK, NSDHL, NUDT11, NXF3, NXT2, OCRL, OFD1, OGT, OPHN1, OTUD5, PAK3, PBDC1, PCSK1N, PDHA1, PDK3, PDZD11, PGK1, PGRMC1, PHEX, PHF6, PHF8, PHKA1, PHKA2, PIGA, PIM2, PJA1, PLP2, PLS3, PLXNA3, PNPLA4, POLA1, PORCN, PPP1R3F, PQBP1, PRAF2, PRDX4, PRICKLE3, PRKX, PRPS1, PRPS2, PRRG1, PSMD10, RAB39B, RAB9A, RAB9B, RAP2C, RBBP7, RBM10, RBM3, RBM41, RBMX, RBMX2, RLIM, RNF113A, RNF128, RP2, RPGR, RPL10, RPL36A, RPL36A-HNRNPH2, RPL39, RPS4X, RPS6KA3, RPS6KA6, RRAGB, SAT1, SCML1, SCML2, SH3BGRL, SH3KBP1, SHROOM2, SLC10A3, SLC16A2, SLC25A14, SLC25A43, SLC25A5, SLC35A2, SLC9A6, SLC9A7, SMARCA1, SMC1A, SMS, SNX12, SPIN2B, SPIN3, SPIN4, SRPX, SRPX2, SSR4, STAG2, STARD8, STK26, STS, SUV39H1, SYAP1, SYTL4, TAB3, TAF1, TAF9B, TBC1D25, TBC1D8B, TCEAL1, TCEAL4, TCEAL8, TCEANC, TFE3, THOC2, TIMM17B, TIMM8A, TIMP1, TMEM164, TMEM185A, TMEM187, TMEM47, TMLHE, TMSB15A, TRAPPC2, TRMT2B, TRO, TSC22D3, TSPAN6, TSPYL2, TSR2, TXLNG, UBA1, UBE2A, UBL4A, UBQLN2, UPF3B, UPRT, USP51, USP9X, UTP14A, UXT, VBP1, VCF2, VMA21, WDR13, WDR44, WDR45, WNK3, WWC3, XIAP, XKRX, YIPF6, YY2, ZBTB33, ZC4H2, ZCCHC18, ZDHHC9, ZFX, ZMYM3, ZNF182, ZNF185, ZNF275, ZNF280C, ZNF41, ZNF449, ZNF630, ZNF674, ZNF75D, ZNF81, ZRSR2, ZXDA, ZXDB

Column: additional_file_6_(seq_data)_ddaf160.xlsx-X-DEGs_with_XCI_status-Probe
Genes (62): AP1S2, ARSD, BCOR, BEX3, CASK, CCDC120, CDK16, CENPI, CHRDL1, COL4A5, CTPS2, DDX3X, DMD, EIF1AX, ERCC6L, FANCB, FHL1, GLA, HDX, HMGB3, IDH3G, KIF4A, KLHL13, MAGED1, MED14, MID1, MID1IP1, MTMR1, NXF3, OFD1, OPHN1, OTUD5, PGK1, POLA1, PRAF2, PRPS1, RAB9A, RBBP7, RBMX, REPS2, RPL10, RPS4X, RTL8A, RTL8C, SAT1, SCML1, SCML2, SEPTIN6, SLC25A53, SMC1A, SPIN4, SYAP1, TBL1X, TFE3, TMSB4X, TXLNG, UBE2A, USP9X, VMA21, WDR45, ZBTB33, ZFX

Column: additional_file_7_(study_overlap)_ddaf160.xlsx-IMR90-Gene
Genes (44): ACTA2, CALU, CDK16, CEMIP, CPD, EIF2S3, ERRFI1, FN1, FTL, GAS6, HSPB6, IL6ST, LGALS1, LOX, MDK, MMP1, NDUFA13, P3H2, PCOLCE, RGS4, RPL13A, RPL18A, RPL28, RPL35, RPL36, RPL37, RPL37A, RPS15, RPS16, RPS19, RPS4X, SCUBE3, SERPINB7, SERPINE1, TAGLN, TGM2, TIMP2, TIMP3, TM4SF1, TNC, TPM2, UACA, UBA1, USP9X

Column: additional_file_7_(study_overlap)_ddaf160.xlsx-GM12878-Gene
Genes (707): A4GALT, AASS, ABCA10, ABCD1, ABCE1, ABCG1, ABLIM1, ACADVL, ACOT9, ACSL3, ADA, ADAM22, ADCY3, ADGRL2, ADORA2B, AFAP1L2, AGFG1, AGPAT4, AHCY, AHNAK, AHR, AICDA, AKAP13, AKR1A1, ALDH1L1, ALDOC, ANK3, ANKRD30A, ANP32B, ANXA1, ANXA2, ANXA4, AOAH, AOC1, AP1G2, AP1S2, APELA, APOL1, APOO, ARHGEF10L, ARHGEF28, ARRB1, ARSB, ASAH1, ASB9, ASNS, ASPM, ATAD5, ATF4, ATP10D, ATP13A3, ATP1A1, ATP6V1G1, ATR, BACE2, BASP1, BBOX1, BCAT1, BCHE, BDKRB2, BMP2, BMP7, BRI3BP, BST2, BUB1B, C1orf115, C1orf21, CALM2, CAMK4, CAP2, CAPN2, CASKIN2, CBX5, CCDC169-SOHLH2, CCDC85A, CCNA1, CCNA2, CCNB1, CCNB2, CCR7, CCSAP, CCT5, CD22, CD226, CD28, CD44, CD83, CD93, CDC14B, CDC20, CDC42BPA, CDC42EP3, CDCA3, CDCA7, CDH1, CDHR1, CDK1, CDK16, CDK19, CDK5R1, CDK6, CDKN3, CENPE, CENPF, CEP350, CFAP57, CHN2, CHST3, CKAP4, CKAP5, CKS2, CLCN4, CLEC17A, CLECL1, CLIC6, CLINT1, CNN3, CNTLN, CNTNAP4, COL1A1, COL28A1, COL4A3, COTL1, CPA4, CPNE1, CPNE4, CREB3L3, CREB5, CRYBG1, CSAG1, CSF2RB, CSTB, CTSC, CTSD, CTSE, CXCR3, CXCR4, CXorf38, CYB561A3, CYBB, CYP1A1, CYP51A1, CYS1, CYSLTR2, CYTIP, DARS1, DCAF4L2, DCAF8L1, DCAF8L2, DDX21, DDX39A, DDX53, DDX60, DDX60L, DEK, DEPTOR, DGKB, DHCR24, DHRS2, DHX15, DLGAP5, DMD, DMRT1, DNAAF9, DNAH9, DNASE1L3, DOCK2, DOCK8, DPYSL3, DTX1, DTX3L, DTX4, DUSP5, EDEM1, EEF2, EFNA5, EIF1AX, EIF2A, EIF2S3, EIF2S3B, EIF3D, EIF3E, EIF3L, EIF4A1, EIF4B, ELAVL2, ELF4, EMID1, EML1, EMP2, ENPP2, EOMES, EPB41L1, EPHA4, EPRS1, EPSTI1, ESPN, ETS1, ETV6, EYA2, EZR, F13A1, F2R, F5, FADS1, FADS2, FAM111A, FAM133A, FANCI, FAR2, FBN1, FCRLA, FDPS, FDX1, FEZ1, FHL2, FHOD3, FMNL3, FMR1NB, FN1, FNDC3B, FRMD4A, FRY, FTH1, FUCA1, FYB1, GABRA4, GABRQ, GADD45A, GALM, GALNT10, GALNT2, GBP1, GCNA, GCNT3, GEMIN8, GFOD1, GFPT1, GLIS3, GMPR, GNG12, GOLM1, GOT2, GPAT3, GPR15LG, GPR174, GPRC5C, GRAMD2B, GRIA3, GSDME, GSN, H1-0, HADHA, HBE1, HCK, HELLS, HEPH, HES2, HGSNAT, HHLA2, HIP1R, HK2, HMGA2, HMGB2, HMGCR, HMGCS1, HMMR, HNRNPA2B1, HNRNPLL, HOMER3, HSD17B10, IARS1, IFI6, IFIT1, IFIT2, IFIT3, IFITM1, IGFBP3, IGL, IL13RA1, IL1B, IL1R1, IL1R2, IL23R, IL2RG, IL6ST, ILF3, IMPDH2, INPP5F, IPCEF1, IPO5, IQSEC2, ISG15, ISG20, ITGA1, ITGA9, ITGB3, ITGB8, ITM2B, ITM2C, JADE3, JAK1, JCHAIN, KDM5B, KDM5C, KIF11, KIF20A, KIF20B, KIF2C, KIF3B, KIF5B, KIFAP3, KNL1, KPNA2, KPNB1, KRAS, KRT17, KRT18, KSR1, LAMA1, LAMB1, LAMC1, LCP1, LCP2, LDHB, LDLR, LDLRAD4, LGALS3, LGALS3BP, LGALS9, LGMN, LGR4, LHCGR, LHFPL2, LIMA1, LIMS1, LLGL2, LMNA, LMNB1, LMO3, LOC101059915, LPGAT1, LPXN, LRCH2, LRP1, LRRK2, LTK, LZTFL1, MACC1, MACROD2, MAGEA12, MAGEA3, MAGEA6, MAGEB1, MAGEB2, MAGEB6, MAGEC1, MAGEC2, MAML3, MAP7D2, MBD2, MCM3, MCM4, MCM6, MCM8, MDK, MED1, MED14, MEOX1, MEOX2, MFGE8, MGST1, MID1IP1, MKI67, MKNK2, MLEC, MMP7, MOB3A, MPEG1, MRPL3, MRPS27, MSMO1, MSN, MTHFD1, MVP, MX1, MYBL2, MYC, MYH10, MYL12B, MYO10, MYO1B, MYO5B, MYOF, NAP1L1, NASP, NAV1, NCAPD2, NCAPD3, NDC1, NEMP1, NFKBIZ, NHS, NHSL3, NIBAN1, NIBAN2, NMT1, NOLC1, NPM1, NPNT, NSD2, NT5E, NUCLEOLIN, NUDT16, NUDT21, NUFIP2, OAS1, OAS2, OAS3, OASL, OFD1, OR51B4, OR51B5, OSBPL6, OTUD5, P2RY10, PA2G4, PABPC1, PAGE2, PAGE5, PAICS, PALLD, PALM2AKAP2, PANK3, PAPLN, PARM1, PARP1, PARP9, PARVG, PASK, PBX3, PDE4B, PDE7A, PEG10, PERP, PGGHG, PHEX, PHGDH, PIEZO2, PIM2, PLA1A, PLAAT3, PLAC8, PLEKHG3, PLIN2, PLK1, PLOD2, PLXNA2, PLXNB1, PM20D2, PMAIP1, POF1B, POLD2, POU6F2, PPEF1, PPP1R15B, PPP1R16B, PPP4R3C, PRC1, PRDM1, PRDX1, PREX2, PRKCH, PRKDC, PRLR, PRR11, PRRX1, PSAP, PSAT1, PSTPIP1, PSTPIP2, PTBP3, PTK7, PTPN6, PTPRF, PTPRG, PTPRJ, PTPRM, PTPRN2, RAB38, RAB9A, RABGAP1L, RACGAP1, RAD21, RAN, RAPGEF4, RASGRP1, RASSF5, RASSF6, RB1, RBBP7, RCBTB2, RCC1, RDX, REPS2, RGS9, RHEX, RIPOR2, RLIM, RNF170, ROBO1, ROBO2, RORA, ROS1, RPGR, RPL22L1, RPL26, RPL27, RPL3, RPL5, RPL6, RPS13, RPS24, RPS4X, RPS6, RPSA2, RRP1B, RS1, RUBCNL, S100A4, S1PR1, SACS, SALL4, SAMD5, SAMSN1, SASH3, SAT1, SCARB2, SCD, SCIN, SDC1, SELENOI, SELENOP, SELL, SEMA6A, SERPINB1, SERPINB10, SERPINB9, SESN3, SETD5, SGMS1, SGMS2, SGO2, SH2B3, SH2D1A, SH3BP5, SH3KBP1, SH3PXD2B, SH3RF3, SHANK2, SHMT2, SIRAL2, SLC13A3, SLC16A7, SLC22A23, SLC25A21, SLC25A29, SLC25A5, SLC2A5, SLC43A3, SLC44A5, SLC5A3, SLC7A5, SLC8A1, SLC9A2, SLC9A7, SLC9A9, SLCO3A1, SMAD3, SMARCA1, SMARCA2, SMC2, SMC4, SMC6, SMOX, SMPX, SNAP91, SNRPN, SNTB1, SNURF, SNX5, SOHLH2, SORBS2, SORBS3, SOX13, SOX18, SP100, SP110, SPAG5, SPCS3, SQLE, SREBF2, SRGN, SRSF1, SRSF3, SSRP1, SSX1, ST6GALNAC2, STAG3, STAT1, STRBP, STS, STX7, SULF1, SULF2, SULT1B1, SUPT16H, SYAP1, SYN1, SYNCRIP, SYNE1, SYNE3, SYPL1, SYTL2, SYTL3, TACC1, TANK, TASL, TCEAL8, TCERG1, TCFL5, TCL1A, TENM3, TEX13C, TEX13D, TEX19, TFF2, TGFBI, TGM5, TIAL1, TKT, TLR10, TLR4, TLR6, TLR7, TMEM120A, TMEM131, TMEM132A, TMEM213, TMEM255A, TMEM37, TMPO, TMSB10, TMX4, TNFAIP2, TNFAIP8, TNFRSF10B, TNFRSF11A, TNFRSF17, TNFRSF21, TNFSF15, TNFSF4, TOP2A, TOX2, TPX2, TRANK1, TRAPPC2, TRIB1, TRIM22, TRIM29, TRO, TRPV3, TSC22D1, TSC22D3, TSHZ2, TSPAN7, TSPYL5, TUBA3C, TUBB4A, TXLNG, TYK2, TYMP, UBA1, UNC5C, USP9X, VANGL2, VCAN, VIL1, VIM, VPS37B, WDFY1, WHRN, WNT5A, WWC3, XAF1, XCL1, YARS1, YOD1, ZBTB38, ZC3H11A, ZC3H12C, ZFX, ZMIZ1, ZNF318, ZNF385A, ZNF608, ZNF626
